Gene lists read by software from the paper's tables and supplementary files (Rummagene). Names were converted to human gene symbols, whatever the organism studied; row order is not kept.

Genes (12): ACSL4, CCL5, CD86, CXCL10, GPX4, IFIT1, IFNB1, IL6, ISG15, MT-CYB, MT-ND1, MT-ND2
Column: ADVS-9999-e77045-s001.docx-3-Gene; ADVS-13-e77045-s001.docx-3-Gene

Paper: PMC13449549
